Paper: PMC10878148
Source: Rummagene, which extracts columns of genes from supplementary tables. Genes are given as human symbols even where the study used another organism, and not in the table's order.

Column: ijbsv20p1297s1.pdf-3-Gr-1
Genes (6): CD19, CD4, CD8A, FOXP3, ITGAX, PTPRC
